Paper: PMC10315801
Source: Rummagene, which extracts columns of genes from supplementary tables. Genes are given as human symbols even where the study used another organism, and not in the table's order.

Column: FEB4-13-1375-s001.docx-0-Gene
Caption: USA. Primers for CAMK1D, CREB5, CALM, PKD, YAP1, and STK3 are listed in Table **S1**  Table S1. Primers used in the polymerase chain reaction  Click here for additional data file
Genes (5): CAMK1D, CREB5, GAPDH, PRKD1, YAP1
